Gene lists read by software from the paper's tables and supplementary files (Rummagene). Names were converted to human gene symbols, whatever the organism studied; row order is not kept.

Genes (199): IGFBP4 MMP3 DCN POSTN JUN MMP14 MEST MGP IGFBP3 THY1 FERMT2 GPC1 PTHLH VEGFC ACTA2 FMOD SGCG FSTL3 LRP1 DPYSL3 COPA CD44 CDH11 GADD45A COL5A3 RGS4 COL7A1 CDH6 TNFRSF12A FOXC2 QSOX1 PVR DKK1 IGFBP2 COL5A1 THBS2 VCAM1 MATN2 SLIT2 SPP1 FBLN1 SAT1 CTHRC1 NID2 ABI3BP COL6A3 TPM1 LOXL2 COL4A2 MCM7 ID2 SCG2 CDH2 SPARC PLOD2 LOXL1 SLIT3 CALD1 EMP3 COL12A1 ITGB1 LAMA2 TGFB1 THBS1 IL32 FBN2 COL11A1 COMP CXCL8 INHBA TGFBI TAGLN MAGEE1 VIM LRRC15 ELN COLGALT1 GJA1 NT5E ECM1 FBLN5 PTX3 ENO2 ECM2 MXRA5 TNC COL1A1 FBLN2 P3H1 FGF2 OXTR CXCL12 PLOD3 PPIB MYL9 GAS1 MFAP5 COL6A2 PMP22 FSTL1 CCN2 DAB2 SNTB1 SFRP1 ITGA2 FUCA1 LUM CALU MATN3 GLIPR1 PLAUR SFRP4 ITGB5 MMP2 COL4A1 WIPF1 GREM1 LAMA1 COL8A2 PCOLCE PDLIM4 CCN1 VCAN BGN LOX SERPINH1 MSX1 RHOB COL3A1 PFN2 WNT5A COL16A1 SPOCK1 COL5A2 PMEPA1 SDC4 SGCD PRRX1 TIMP3 ADAM12 VEGFA EDIL3 PRSS2 GPX7 MMP1 CAP2 LGALS1 NNMT FAS AREG CADM1 TGFBR3 SERPINE2 CXCL1 PCOLCE2 LAMA3 SDC1 FAP IL6 SGCB NOTCH2 BDNF SERPINE1 APLP1 MYLK ITGB3 PLOD1 CAPG TIMP1 ANPEP TPM4 GADD45B GEM EFEMP2 BASP1 TFPI2 TNFAIP3 HTRA1 NTM FZD8 LAMC1 CD59 DST TPM2 TGM2 IL15 SNAI2 PDGFRB BMP1 FBN1 FLNA ITGA5 TNFRSF11B LAMC2 ITGAV SLC6A8 CXCL6 CRLF1 COL1A2
Column: Supplementary_file_1.xlsx-Sheet1-gene

Paper: PMC13518159
